Source: Rummagene, which extracts columns of genes from supplementary tables. Genes are given as human symbols even where the study used another organism, and not in the table's order.

Genes (16): MMP10 MMP11 MMP12 MMP14 MMP15 MMP16 MMP17 MMP19 MMP2 MMP20 MMP21 MMP24 MMP25 MMP3 MMP7 MMP9
Column: pgae357.nxml-Table_1-Control_group

Paper: PMC11393575
